Paper: PMC11742006
Gene lists read by software from the paper's tables and supplementary files (Rummagene). Names were converted to human gene symbols, whatever the organism studied; row order is not kept.

Column: CAM4-14-e70604-s001.docx-4-Table_S4_Differential_gene_expression_analysis_results_of_core_genes_in_the_PPI_network_2
Genes (10): TLR4 CSF1R ITGAX ITGB2 CD14 TYROBP C1QB FCGR2A FCER1G ITGAM

Column: CAM4-14-e70604-s001.docx-7-Table_S7_M2_polarization_signature_gene_set
Genes (46): ARG2 CSF1R MARCO TGFB3 CTSB MMP19 CCL4 VEGFB CCL20 MMP14 WNT7B VEGFC EGF FASLG PDCD1LG2 CCL17 CLEC7A MMP9 IL4R MRC1 CD163 MSR1 CD276 VEGFA CD200R1 ARG1 CD274 CCL22 CTSD IL10 IL1R2 TGFB1 CTSA TGFB2 CCL18 IL1RN IRF4 VEGFD FCER2 TNFSF8 CCL24 CCL13 LYVE1 TNFSF12 FN1 VTCN1
